Gene lists read by software from the paper's tables and supplementary files (Rummagene). Names were converted to human gene symbols, whatever the organism studied; row order is not kept.

Genes (5): CEBPA FABP3 GAPDH PLIN2 PPARG
Column: 13287_2024_Article_4085.nxml-Table_2-Gene_name

Paper: PMC11656580
